Paper: PMC2761377
Gene lists read by software from the paper's tables and supplementary files (Rummagene). Names were converted to human gene symbols, whatever the organism studied; row order is not kept.

Column: 1476-4598-8-75.nxml--Gene_symbol
Caption: differentially expressed genes, 303 showed upregulation and 74 showed downregulation in vivo (FDR = **1**)  The 31 probe sets (29 genes) in Rapamycin Metagene Index listed by probe set identifierZMYM4C14orf1ZNF212PSMB9MGC2650CRI1CTGFHBP1WDR45PXMP3GRNPBXIP1TAX1IP3KLHDC2LRRC20MAP17APOL3RPL15SSB3-DHX40EDN1FUNDC2FBXO4RTN3MGC29814KIAA1404WDR54TFDP2FOXQ1
Genes (25): APOL3 CCN2 DHX40 EDN1 EID1 ERG28 FBXO4 FOXQ1 FUNDC2 GRN HBP1 KLHDC2 LRRC20 PBXIP1 PDZK1IP1 PEX2 PSMB9 RPL15 RTN3 SPSB3 TFDP2 WDR45 WDR54 ZMYM4 ZNF212
